Paper: PMC11089687
Gene lists read by software from the paper's tables and supplementary files (Rummagene). Names were converted to human gene symbols, whatever the organism studied; row order is not kept.

Column: 12929_2024_1041_MOESM1_ESM.docx-0-Gene
Genes (32): AURKAIP1 DHX30 ERAL1 GUF1 MPV17L2 MRM2 MRM3 MRPL11 MRPL12 MRPL15 MRPL18 MRPL20 MRPL27 MRPL32 MRPL34 MRPL36 MRPL37 MRPL38 MRPL41 MRPL43 MRPL44 MRPL46 MRPL49 MRPL52 MRPS11 MRPS18C MRPS24 MRPS26 MRPS30 MRPS5 MT-ND4 MT-ND6
